Paper: PMC2705386
Source: Rummagene, which extracts columns of genes from supplementary tables. Genes are given as human symbols even where the study used another organism, and not in the table's order.

Column: 1755-8794-2-24.nxml--Unnamed_1
Caption: APP being the major hubs. Major transcription factors included AP-1, P53 and STAT3 (Table **9**)  The basic network statistics ("top tens") for the combined G/DE/DI networkAmphiregulinAPOEBDNFBMP2BMP4BMP5BMP7COL1A1COL4A4Collagen III
Genes (15): CYP27B1, CYP7A1, ALDH1A3, CYP2D6, CYP2C9, CYP27A1, AKR1C1, LCMT2, ADH1B, ALDH1A2, CYP3A4, ADH1A, CYP1A1, ALDH3A2, MID1

Column: 1755-8794-2-24.nxml--network_hubs
Genes (11): STAT1, MMP2, SP1, JUN, TCF3, SERPINE1, AR, CXCL8, STAT5B, NFKB1, VDR

Column: 1755-8794-2-24.nxml--SP1
Genes (31): ANGPT2, ALDH1A3, CHI3L1, ADH1A, WT1, SAT1, ATM, PGR, ALDH1A1, CXCL1, CD14, BCKDHB, FBLN2, FOS, FBLN1, GYPB, ASS1, CEBPD, ADH1B, MAPK13, PRL, CYP3A7, CYP27B1, HNF4A, SPN, CES1, ALDH3A2, ALDH1A2, ALPL, ADH1C, NFATC1

Column: 1755-8794-2-24.nxml--VDR
Genes (27): SOD2, PRL, POLE2, PTH, PURA, ICAM1, SLC4A3, IGF2, SP1, SLC6A3, ITGB3, IGF1, WT1, SPP1, ID1, PLAT, MPO, PTHLH, OPRM1, GPRC5A, HR, MYB, VDR, MMP2, PTGES, KIT, ITGA2

Column: 1755-8794-2-24.nxml--AP-1
Genes (32): GATA3, SLC22A3, ALPL, ELK4, IL11, PTGDS, VIL1, HLA-DQA2, AR, RHAG, IGF2, MSTN, EGR2, CYP27B1, SH3BP5, MYB, SP1, MAF, CD14, NRP1, APOD, CD40LG, PTH, SPP1, PTHLH, IGF1, CXCL8, MYOD1, CYP3A4, CRABP2, CYP2C9, ID1

Column: 1755-8794-2-24.nxml--NF-κ
Genes (23): ELK4, BST2, PGR, AKR1C1, MMP8, IL13RA2, ITGA2, VCAM1, ID2, GCLC, PRL, CXCL8, PDYN, TNFAIP6, CYP27B1, AR, MYB, ALPL, GPRC5A, CRYZ, VDR, EGR2, CLU

Column: 1755-8794-2-24.nxml--AR
Genes (29): CXCL8, GCLC, MYB, PIN1, CEBPD, CYP27B1, CXCL3, NFKB2, REL, IL13RA2, AQP9, CCL17, AR, TCF21, CD40LG, AKR1C1, GATA3, NCAM1, RAD9A, CXCL2, CDO1, SVIL, HLA-DQA2, SOD2, WNT2B, CLU, VCAM1, CASP1, PTGES

Column: 1755-8794-2-24.nxml--Unnamed_6
Genes (6): SAT1, VDR, IGF1, SOD2, REL, AQP9

Column: 1755-8794-2-24.nxml--Unnamed_3
Genes (6): IL1B, IFNA1, SP1, VDR, TNF, EGFR

Column: 1755-8794-2-24.nxml--Hubs
Genes (9): STAT1, EGFR, IL1B, TP53, JUN, IFNA1, TNF, VDR, SP1

Column: 1755-8794-2-24.nxml--Signaling_peptides
Genes (8): BDNF, COL4A4, BMP7, BMP2, BMP5, COL1A1, BMP4, APOE
